Paper: PMC10932124
Source: Rummagene, which extracts columns of genes from supplementary tables. Genes are given as human symbols even where the study used another organism, and not in the table's order.

Column: ijms-25-02858.nxml-Table_1-Category_of_Genes
Genes (9): B2M MMP10 MMP13 MMP2 MMP3 MMP8 MMP9 TIMP2 TIMP4
